Paper: PMC12866100
Source: Rummagene, which extracts columns of genes from supplementary tables. Genes are given as human symbols even where the study used another organism, and not in the table's order.

Column: main.nxml-Table_1-Targeted_locus
Genes (7): CCR5, NCF1, CD33, CISH, BCL11A, NCOR2, CD5
